Gene lists read by software from the paper's tables and supplementary files (Rummagene). Names were converted to human gene symbols, whatever the organism studied; row order is not kept.

Genes (8): RERE, MYLK2, NGEF, ZDHHC2, TPM1, TRPM2, CACNA1B, BICD1
Column: v1.xml-Table_1-Nearest_Gene

Genes (8): SLC39A8, IGSF9B, HIP1R, NT5C2, CLCN3, PRAG1, ZDHHC2, RERE
Column: v1.xml-Table_3-Nearest_Gene

Paper: PMC7416467
